Source: Rummagene, which extracts columns of genes from supplementary tables. Genes are given as human symbols even where the study used another organism, and not in the table's order.

Genes (6): CD19, CD22, CD33, ERBB2, TNFRSF17, TNFRSF8
Column: antibodies-10-00042.nxml--Target
Caption: there are ten ADCs [25,26,27,28,29,30,31,32,33,34] approved by the FDA, and these are listed in **Table 1**  FDA approved ADCs and their characteristicsCD33CD30CD22CD79bHER2Nectin-4Trop-2BCMACD19

Paper: PMC8628511
